Source: Rummagene, which extracts columns of genes from supplementary tables. Genes are given as human symbols even where the study used another organism, and not in the table's order.

Genes (20): SGK1 ZFHX3 ZFPM1 ST3GAL4 LMAN2L TKT NBPF3 RBM47 ENPP3 PAQR5 CYP24A1 CD109 RGS14 FERRY3 SPPL2A GNA11 CDK12 PRPF31 DGKD IP6K3
Column: nihpp-2024.03.04.24303051v1.nxml-Table_1-Nearest_Gene

Genes (6): PPP2R3A RALB ITPR3 GUSB GBA1 FNIP1
Column: nihpp-2024.03.04.24303051v1.nxml-Table_2-Symbol

Paper: PMC10942519
